Source: Rummagene, which extracts columns of genes from supplementary tables. Genes are given as human symbols even where the study used another organism, and not in the table's order.

Genes (6): ACKR2 CENPX DIO2 DIO3 MAB21L3 UBA7
Column: srep08747.nxml--Data
Caption: file 1: Table S5–S6 are provided on our website. As we can see from **Table 4**  Evaluation of the non-hybrid assembly on assembly completeness in terms of the number of contigs; triplicate experiments were performed where applicableD5D6D7D8D9

Paper: PMC4348652
